Paper: PMC13694080
Gene lists read by software from the paper's tables and supplementary files (Rummagene). Names were converted to human gene symbols, whatever the organism studied; row order is not kept.

Column: v1.xml-Table_1-Gene
Genes (10): MRC1 PDE2A USP39 TMEM120A ICAM1 RNF180 SGMS1 VHL TMEM135 CEP85
